Paper: PMC13533291
Gene lists read by software from the paper's tables and supplementary files (Rummagene). Names were converted to human gene symbols, whatever the organism studied; row order is not kept.

Column: iovs-67-10-65_s001.docx-0-Gene
Genes (5): CRCP, GAPDH, CALCRL, IL6, MMP9
